Paper: PMC10242553
Gene lists read by software from the paper's tables and supplementary files (Rummagene). Names were converted to human gene symbols, whatever the organism studied; row order is not kept.

Column: main.pdf-1-Unnamed_3
Genes (29): BHLHE40, CCR7, CCR8, CD4, CD69, CX3CR1, CXCR3, CXCR6, DUSP4, FCGR3A, FGFBP2, FOXP3, GZMA, GZMK, HAVCR2, IFNG, IL2RA, IL7R, LAG3, MYADM, SELL, STAT1, STAT4, STAT5A, STAT6, TBX21, TGFB1, TNF, TNFRSF9

Column: main.nxml--Unnamed_1
Caption: T cell markers in Sarcoma after adjusting for tumor purity in the TIMER database (**Table 2**)  Correlation analysis between CD44 and gene markers of different types of T cells in TIMERTBX21STAT4STAT1TNFIFNGHAVCR2CXCR3BHLHE40CD4STAT6STAT5AFOXP3CCR8TGFB1IL2RATNFRSF9CX3CR1FGFBP2FCGR3ACCR7SELLDUSP4GZMKGZMACD69CXCR6MYADMIL7RLAG3CXCL13LAYN
Genes (34): CCL2, CCR7, CD163, CD19, CD1C, CD2, CD3D, CD3E, CD68, CD79A, CD86, CD8A, CD8B, CEACAM8, CSF1R, HLA-DPA1, HLA-DPB1, HLA-DRA, IL10, IRF5, ITGAM, ITGAX, KIR2DL1, KIR2DL3, KIR2DL4, KIR2DS4, KIR3DL1, KIR3DL2, KIR3DL3, MS4A4A, NOS2, NRP1, PTGS2, VSIG4

Column: main.nxml--Gene_markers
Genes (31): BHLHE40, CCR7, CCR8, CD4, CD69, CX3CR1, CXCL13, CXCR3, CXCR6, DUSP4, FCGR3A, FGFBP2, FOXP3, GZMA, GZMK, HAVCR2, IFNG, IL2RA, IL7R, LAG3, LAYN, MYADM, SELL, STAT1, STAT4, STAT5A, STAT6, TBX21, TGFB1, TNF, TNFRSF9
